Paper: PMC11132292
Gene lists read by software from the paper's tables and supplementary files (Rummagene). Names were converted to human gene symbols, whatever the organism studied; row order is not kept.

Column: AMP-58-8-7351.nxml-Table_1-Node
Genes (13): CXCL8, ESR1, HSP90AA1, MAPK1, MAPK3, MAPK8, NOS3, NR3C1, PIK3CA, PIK3R1, PPARA, PPARG, TNF

Column: AMP-58-8-7351.nxml-Table_1-Node_1
Genes (13): AKR1B1, ALDH2, ESR1, GCK, HSD11B1, HSP90AA1, JAK2, LIPE, MAPK3, NR3C1, PPARA, PPARG, TNF

Column: AMP-58-8-7351.nxml-Table_1-Node_2
Genes (13): AKR1B1, ALDH2, ESR1, GCK, HSP90AA1, MAPK1, MAPK3, NR3C1, PPARA, PPARG, RBP4, TNF, TTR
